Paper: PMC7689216
Source: Rummagene, which extracts columns of genes from supplementary tables. Genes are given as human symbols even where the study used another organism, and not in the table's order.

Column: Table_4.XLSX-ABEV_proteome-Gene_Symbol; Table_1.XLSX-EV_Protein_grid-Gene_Symbol
Caption: Click here for additional data file
Genes (271): ABI1 ACAN ACTB ACTG1 ACTR2 ACTR3 AGRN ALCAM ANXA2 ANXA5 ANXA6 AP2M1 APMAP APOB ARL6IP5 ARPC2 ARPC4 ASIC4 ATP1A1 ATP1A3 ATP1B3 ATP2A2 ATP2A3 ATP2B1 ATP2B2 ATP2B4 ATP5F1B ATP6V0A1 ATP6V1A ATP6V1B2 ATP6V1E1 ATP6V1G1 ATP6V1H BSG BTF3 BTF3L4 CALM1 CALR CANX CAPZA1 CAPZA2 CAT CCT2 CCT4 CCT5 CCT6A CCT7 CCT8 CDH13 CDH2 CFL2 CHD4 CKB CLSTN1 CLTA CLTB CLTC CNTN1 CNTN2 COPB2 CORO1C CPNE1 CRABP1 CRMP1 CYB5A CYB5B CYB5R1 DBI DPYSL4 DPYSL5 DSP DYNC1H1 EEA1 EEF1A1 EEF1D EEF2 EIF2S1 EIF2S3 EIF4A2 EIF6 EMC1 EMC8 ENO1 ERLIN1 ERLIN2 ERP29 ERP44 FARSB FAU FSCN1 GDI2 GLB1L2 GLG1 GNA11 GNAO1 GNAQ GOLM2 GPM6B GRIA4 GSN H3-5 HAPLN3 HNRNPK HSP90B1 HSPA5 HSPA8 ITFG1 ITGA6 JUP KRAS KRT14 L1CAM LAMB1 LAMC1 LARS1 LDHB LEMD2 LMAN2 LMNA LNPEP LRP1 LSAMP LSS MAP1B MAP4K4 MCAM MGAM MSN MVP MYH10 MYH9 MYL12B MYL6 MYL9 NCAM1 NCAN NEFM NID1 NTM NUCB2 NUCLEOLIN OPCML OTULINL P4HB PAICS PDIA3 PEBP1 PES1 PKLR PLPPR3 PLXNA4 PLXNB3 PON2 POR PPIA PPIF PPP2R5D PRDX1 PRPSAP2 PSMA3 PSMA4 PSMA7 PSMB6 PSMC2 PSMC3 PSMD2 PSMD7 PTGFRN RAB1B RAB2B RAB6A RAB8B RAC3 RAP1A RPL10 RPL10A RPL12 RPL13 RPL14 RPL15 RPL19 RPL21 RPL22 RPL23 RPL23A RPL24 RPL26L1 RPL27 RPL27A RPL28 RPL29 RPL3 RPL30 RPL31 RPL32 RPL34 RPL35A RPL36A RPL37 RPL37A RPL4 RPL6 RPL7 RPL7A RPL8 RPL9 RPLP0 RPN1 RPS13 RPS14 RPS15A RPS16 RPS17 RPS2 RPS20 RPS26 RPS29 RPS3 RPS3A RPS6 RPS7 RPS8 RTN1 SACM1L SCARB2 SCRN1 SDCBP SEPTIN6 SLC27A4 SNAP25 SNRPE SOD1 SPTAN1 SPTBN1 SRSF6 SSR3 STAU2 STMN1 STX12 STX1A STXBP1 SYP TDRD6 TF TKTL1 TMED10 TMED7 TNC TP53I11 TPM3 TPP2 TSC2 TSTD1 TTC9 TUBA1A TUBB TUBB2B UBE2O UCHL1 UGGT1 VAMP2 VAT1 VCAN VTN WDR75 XYLT1 YBX1 YWHAG YWHAH YWHAZ ZC3H3

Column: Table_1.XLSX-Noncanonical_peptides_grid-Unnamed_1
Caption: of <0.03, and the resulting peptides were placed in a sample vs. accession matrix (**Supplementary Data 1**)  Click here for additional data file
Genes (1033): AAK1 AARS1 ABAT ABCB8 ABCE1 ABCF2 ABHD12 ACAD11 ACADL ACAT1 ACHE ACLY ACO2 ACOX1 ACSF3 ACSL3 ACSL4 ACSL6 ACTG1 ACTL6B ACTN4 ACTR1A ACTR2 ACTR3 ADAP1 ADCY7 ADCY9 ADD1 ADGRB1 ADH4 ADPRS ADSS2 AFF4 AFG3L2 AFP AGFG1 AGO1 AGRN AGTPBP1 AHCY AK2 AK4 AK5 AKAP12 AKAP8L AKAP9 AKR1B1 AKR1D1 AKR1E2 AKTIP ALAD ALB ALDH1L2 ALDH4A1 ALDH9A1 ALDOC ALG14 ALYREF AMPH ANK2 ANKRD13B ANKRD28 ANP32A ANXA5 AP2A2 AP2B1 AP2M1 AP3B2 APOA1 APOB APOC3 APOO APP AQR ARF1 ARFGAP3 ARFGEF2 ARGLU1 ARHGAP21 ARHGAP5 ARHGEF10 ARHGEF9 ARL8A ARMC1 ARPC1A ARPC5 ASPHD1 ASPSCR1 ATAD1 ATP1A3 ATP1B1 ATP2A2 ATP5F1B ATP5F1C ATP5MF ATP5PB ATP5PO ATP6V0A1 ATP6V1A ATP6V1B2 ATP6V1C1 ATP6V1E1 ATP6V1G1 ATR ATRX BANF1 BASP1 BAZ2A BCAN BCLAF1 BLMH BSG BTF3L4 BZW2 C1GALT1 C1QBP CACNA1B CACNA2D1 CACNA2D3 CAD CALB2 CALM1 CALR CAMK2D CAND1 CANX CAPN11 CAPRIN1 CAPZA2 CASK CASKIN1 CASP3 CCDC170 CCDC85A CCNT1 CCP110 CCT2 CCT3 CCT4 CCT5 CCT6A CCT7 CCT8 CCZ1 CD99L2 CDC42 CDC42BPB CDH2 CDK11B CDK5RAP2 CEP170 CEP290 CFL2 CHCHD6 CHMP5 CIAPIN1 CIRBP CISD1 CKB CLASP1 CLCC1 CLCN6 CLSTN1 CLTB CLTC CMPK1 CMTR1 CNDP2 CNOT11 CNTFR CNTN1 CNTN2 CNTNAP1 CNTNAP5 COL4A1 COL5A1 COPA COPB1 COPB2 COPE COPG1 COPS9 COQ5 COQ8A CORO1C COTL1 COX4I1 COX5A COX5B COX6A1 COX6B1 COX7A2 COX7A2L COX7C COXFA4 CPOX CPSF2 CPSF6 CPT2 CRABP1 CRIP2 CRNKL1 CROT CS CSNK2A1 CSNK2B CSPG4 CSTB CSTF2 CTBP1 CTDP1 CTH CTNNB1 CTPS1 CTR9 CTSB CTSC CTSD CTSZ CTTN CUL5 CYB5B CYB5R1 CYCS CYFIP1 CYP51A1 DARS1 DBN1 DCTN1 DCTN4 DCX DDAH1 DDB1 DDI2 DDOST DDTL DDX23 DDX39B DDX3X DDX42 DDX5 DDX52 DENND4A DHX15 DKC1 DLD DLG3 DMXL1 DMXL2 DNAH5 DNAJA2 DNAJB6 DNAJC10 DNAJC11 DNAJC16 DNAJC6 DNAJC8 DNM1 DNM1L DOCK10 DOP1B DPYSL4 DPYSL5 DROSHA DSTN DTNA DYNC1H1 DYNC1I2 DYNC1LI2 DYNC2H1 DYNLL2 EDC4 EEF1A1 EEF1A2 EEF1B2 EEF1D EEF2 EEPD1 EFL1 EIF3B EIF3F EIF3H EIF4A2 EIF4B EIF4G2 EIF4H EIF5 EIF5A EIF5B ELAVL4 ELOC ELP4 EMC1 EML4 ENAH ENO1 ENTPD5 EOGT EPB41L1 EPHA5 EPRS1 ERC1 ERI3 ERP29 ERP44 ETFA EXOC1 EXOSC5 FAAH2 FAAP100 FABP5 FABP7 FAM169A FARP1 FASN FASTKD2 FASTKD4 FAT1 FAU FBXO41 FDPS FER FERMT2 FGD4 FH FHIP2A FKBP1A FKBP3 FKBP4 FLNB FN1 FNBP1L FSCN1 FSD1 FUBP1 FUS FXR1 G3BP2 GAB1 GABARAP GAP43 GAPDH GDI1 GEMIN2 GGCT GK2 GLG1 GLO1 GLOD4 GLRX3 GLRX5 GLUD2 GLUL GMDS GMFB GNAO1 GNB1 GNG7 GNPDA2 GOLGA5 GOLGB1 GOSR2 GOT1 GOT2 GPHN GPI GRB2 GSPT2 GSR GSTM3 GUSB H2AX HADH HADHA HADHB HDAC2 HDAC4 HDGF HDHD5 HDLBP HECTD1 HECTD4 HIBCH HIP1R HMGB1 HMGCR HMGCS1 HMGN5 HMGXB4 HMOX2 HNRNPA2B1 HNRNPA3 HNRNPAB HNRNPDL HNRNPH2 HNRNPH3 HNRNPK HNRNPM HNRNPR HNRNPU HS2ST1 HSD17B10 HSD17B7 HSP90AA1 HSPA12A HSPA4L HSPA8 HSPD1 HSPE1 HSPG2 IARS1 IDH1 IDI1 IGF1R IGF2BP3 IGSF9 ILF2 ILF3 IMMT IMPA1 INPP5F IPO9 IQCH IQGAP3 IRF2BPL ISY1 ITGA6 ITPR1 JPT1 KANK4 KARS1 KAT14 KCTD12 KCTD15 KIF1A KIF2A KIF3A KIF3B KIFAP3 KIRREL3 KLC1 KLHL11 KLHL15 KLHL9 KPNA1 KPNB1 KTN1 L1CAM LAMA5 LAMC1 LAMTOR1 LARP1 LBR LDHB LEMD3 LEO1 LGALSL LLGL2 LMAN2 LONP1 LONP2 LRPPRC LRRC40 LRRC59 LRWD1 LSS LTA4H LYZ MACF1 MAGOH MAP1A MAP1B MAP1S MAP2 MAP4 MAP4K4 MAP6 MAP7D3 MAPK1 MAPRE1 MAPT MARCKS MARCKSL1 MAT1A MATR3 MCAM MCAT MCF2L2 MCM3AP MCU MDH1 MDH2 MDN1 MED18 MEMO1 MESD METTL15 MIA2 MIF MIPEP MLLT11 MMGT1 MMP15 MMRN2 MMUT MOB3A MOGS MORF4L2 MPRIP MRPL23 MRPL3 MRPS15 MRPS22 MRPS25 MRPS27 MRPS31 MRPS5 MSMO1 MSN MT-CO1 MT-CO2 MT-CYB MT-ND4 MTCH2 MTHFD1L MTMR14 MTMR3 MTOR MTPN MTX2 MXRA8 MYCBP2 MYDGF MYH10 MYL4 MYO18A MYO1A MYO5A MYO9A NAA10 NAE1 NAP1L1 NAP1L4 NARS1 NASP NAV1 NBEA NBEAL1 NCALD NCAM1 NCAN NCOR2 NCS1 NDRG4 NDUFA10 NDUFA8 NDUFA9 NDUFB7 NDUFB9 NDUFS2 NDUFS3 NDUFS7 NDUFV1 NDUFV2 NEDD4L NEK9 NGEF NHLRC2 NID1 NIPSNAP1 NLGN2 NME2 NMRAL1 NMT2 NOLC1 NOP58 NPEPL1 NPLOC4 NPM1 NPTN NRCAM NRDC NRXN1 NSF NSFL1C NT5DC3 NUCB2 NUCKS1 NUCLEOLIN NUDT14 NUDT16L1 NUDT3 NUMA1 NUP155 NUP98 NUTF2 OBSCN OCRL OLA1 OSBPL2 OTUB1 OTUD4 OXCT1 P4HA1 P4HB PA2G4 PABPC1 PAFAH1B1 PAFAH1B2 PAK3 PALM PAPSS1 PARK7 PARP1 PARP14 PATL1 PBDC1 PCDHA2 PCK2 PCLO PCMT1 PDAP1 PDCD6IP PDHA2 PDHB PDIA3 PDIA4 PDIA6 PDXP PEBP1 PEDS1 PENK PFKP PGAM1 PGD PGK2 PGLS PGM2L1 PGPEP1 PGRMC1 PHB2 PHF3 PHGDH PIGG PIN1 PIP4K2A PIP4K2C PITPNB PKLR PLCB4 PLCH1 PLCL1 PLG PLIN2 PLXDC2 PMVK POFUT1 POLR2B PON2 PPA1 PPCS PPIA PPIB PPID PPIE PPIF PPIG PPIP5K2 PPL PPM1H PPME1 PPP1CA PPP1R12A PPP1R9B PPP2CA PPP2R2A PPP2R3A PPP3CC PPP3R1 PPP6R2 PRDX1 PRDX3 PRDX6 PREB PREP PREX2 PRKACB PRKAR2A PRKCD PRKCI PRKG1 PRMT1 PRPF39 PRPF40A PRPF6 PRPF8 PRPS1L1 PSD2 PSMA1 PSMA3 PSMA4 PSMA5 PSMA7 PSMB1 PSMB4 PSMB5 PSMB6 PSMC5 PSMD1 PSMD10 PSMD12 PSMD13 PSMD3 PSMD4 PSMD7 PSMF1 PTBP2 PTDSS1 PTGES2 PTGES3 PTK7 PTMA PTN PTPA PTPN11 PUM1 PUS1 PWP1 PWWP2A PYCR1 PYGB QSOX2 RAB11B RAB1B RAB21 RAB2A RAB7A RABGAP1 RACK1 RAD21 RAN RANBP2 RAP1B RASA1 RASA3 RBBP4 RBBP6 RBM19 RBM4 RBM8A RBMXL1 RCN1 RCN2 RHOA RNF20 RNPC3 RNPS1 RO60 RPAP1 RPAP2 RPE RPL10A RPL11 RPL12 RPL15 RPL22 RPL22L1 RPL23A RPL27 RPL27A RPL28 RPL29 RPL3 RPL31 RPL32 RPL4 RPL5 RPL6 RPL7 RPL7A RPL8 RPL9 RPLP0 RPLP1 RPLP2 RPN1 RPN2 RPS10 RPS12 RPS13 RPS14 RPS15 RPS16 RPS19 RPS2 RPS23 RPS24 RPS25 RPS26 RPS27 RPS27A RPS28 RPS29 RPS3 RPS3A RPS4X RPS5 RPS6 RPS7 RPS8 RPSA RRBP1 RRM1 RRP12 RTN1 RTN4 RYR2 SARDH SBNO1 SCAF8 SCAPER SCN2B SCRN1 SCYL2 SDF4 SDHA SDHD SDK2 SEC22B SEC23IP SEC24D SEC31A SEC61A1 SEL1L SELENOT SENP6 SEPTIN2 SEPTIN3 SEPTIN7 SERBP1 SERPINB6 SERPINI1 SET SF3B1 SF3B3 SF3B4 SF3B5 SFPQ SH3BGRL SH3GL1 SH3KBP1 SH3PXD2B SHC2 SHROOM2 SIPA1L2 SKIC8 SKP1 SLC12A2 SLC12A4 SLC16A1 SLC1A3 SLC25A13 SLC25A22 SLC25A3 SLC25A6 SLC30A9 SLC45A3 SLC4A1 SLC7A6 SLC9A6 SMARCA2 SMC4 SMU1 SNAP23 SNRNP200 SNRPF SNX10 SNX32 SOD1 SORT1 SPDL1 SPECC1L SPINK7 SPTAN1 SPTBN1 SRP54 SRSF1 SRSF3 SRSF6 SSB SSBP1 SSR2 SST STAU1 STIP1 STMN1 STRAP STX1A STX8 STXBP1 SUMO2 SUMO3 SUPV3L1 SYN2 SYNCRIP SYT4 SZT2 TALDO1 TAOK1 TARDBP TARS1 TBK1 TCP1 TENM3 TF TFRC THAP12 THOC2 THRAP3 THY1 TIMM10 TKTL1 TM9SF3 TM9SF4 TMED5 TMED7 TMEFF1 TMEM121 TMEM178B TMEM63C TMPO TMSB15B TMSB4X TMX3 TNC TNIP1 TNPO3 TNS3 TOMM6 TOMM70 TOP1 TOR1A TP53I11 TPI1 TPM3 TPT1 TRAPPC11 TRIB3 TRIO TRNT1 TRPM2 TSC2 TSGA10 TSN TST TSTD1 TTR TUBA1A TUBB TUBGCP6 TUFM TUSC3 TXN2 TXNDC12 TXNDC17 TXNL1 UAP1 UBA7 UBAP2L UBE2M UBE2N UBE2O UBE3B UBR1 UBR7 UBTF UCHL1 UCHL3 UGGT1 UGP2 UPF1 UQCRB UQCRC1 UQCRC2 UQCRFS1 UQCRHL USO1 USP14 USP19 USP25 USP5 USP54 USP6 USP7 USP8 UTP14A VAC14 VCAN VCL VCP VDAC2 VDAC3 VIM VIRMA VKORC1L1 VPS11 VPS18 VPS26B VPS33A VPS35 VSNL1 VTA1 WASF1 WASHC2C WBP11 WBP4 WDR1 WDR36 WDR44 WDR47 WDR70 WDR82 WLS XRN1 XRRA1 YARS1 YBX1 YLPM1 YTHDC1 YWHAZ ZCCHC8 ZFX ZNF532
